Paper: PMC8796337
Source: Rummagene, which extracts columns of genes from supplementary tables. Genes are given as human symbols even where the study used another organism, and not in the table's order.

Column: 12902_2022_Article_940.nxml--Gene
Caption: as follows: KAl1 gene (4/25), PROKR2 (8/25), PROK2 (2/25), FGFR1 (11/25), CHD7 (1/25), and SEMA**3**  Gene variants in 25 IHH patientsKAL1PROKR2PROK2FGFR1CHD7SEMA3A
Genes (6): ANOS1, CHD7, FGFR1, PROK2, PROKR2, SEMA3A
